Paper: PMC10841339
Gene lists read by software from the paper's tables and supplementary files (Rummagene). Names were converted to human gene symbols, whatever the organism studied; row order is not kept.

Column: v319.xml-Table_3-PROTEINS_DECREASED
Genes (89): OLA1 PRG4 PBLD FAHD2A FABP6 UGDH RTN4RL2 CA3 CLTC IGFBP4 FCGR3B APOC2 FABP5 PFKM FASN KHK FKBP1A CCL14 A1BG SERPINE1 C2 HPR PCYOX1 KRT84 SERPINA3 GGCT SERPINA5 MMP9 TIMP1 ARHGAP1 CASP14 UBE2L3 PYGB MASP1 APCS FBP1 CFL1 S100A4 CTSD PKLR PAFAH1B2 C4BPA CP KRT85 PFKL HPRT1 PZP STMN1 PLXNB1 AK1 HP GPI ITGB3 GNPTG CLIC1 PYGM UBB CRYZ HSP90AA1 NAPRT HNRNPA2B1 AKR1B1 H2AC4 CCL16 F11R NAXE PPBP ACAA1 SAA4 SCP2 TMSB4X ENO3 CFB PPP1R12B ENPP2 ACAT1 PRSS1 ST3GAL6 KCTD12 GPX1 AGT KRTAP3-2 HAMP C4BPB GSR CRTAC1 ARPC3 MYH7 ABCC2

Column: v319.xml-Table_3-Unnamed_5
Genes (85): FUCA2 CD14 CFHR4 HAL INHBC PSAT1 CHL1 KYNU APOA4 SELL F11 PSMB1 ECM1 TPM4 KRT77 ANG ITIH4 TF GSN CHI3L1 CACNA2D1 HGFAC COMMD3 RPS16 AOC3 CDK20 YWHAQ PPIB SVEP1 PTPRJ PROC DSG2 CDH6 ABI3BP GATM CNDP1 LILRA3 PI16 ADA2 TFRC CES1 GP5 MARCO CAPZB F8 RGN PAICS CLEC3B IL1RAP UROD AGXT ARPC4 CDC42 ALB FGFBP2 TGM1 SLC3A2 CD109 EGFR MAN2A1 CFHR3 HSP90B1 A2M SOD3 PGLYRP1 CAPN1 CDH13 TUBA4A HINT1 NID1 TNC FAM20C WARS1 ERAP1 OGN PROZ CTSZ MDH2 REG3A AZGP1 SERPINC1 GPX3 VNN1 YWHAZ CALML5
